Paper: PMC5242491
Source: Rummagene, which extracts columns of genes from supplementary tables. Genes are given as human symbols even where the study used another organism, and not in the table's order.

Column: pone.0169847.s002.xlsx-String_FoldChang_Immun_Cellular-Unnamed_1
Caption: (11.3-fold), IL-8 (7.2-fold), CXCL1, (5.7-fold) CXCL2 (4.6-fold), CXCL3 (4.2-fold), CXCL10 (2.6-fold) and LIF (2.0-fold) (**S1 Table**)  Gene expression data for selected pathways for String analysis in Fig 2.All genes were statistically significant with a p-value<0.05 and a cut-off fold change in transcript abundance of 1.5-fold.(XLSX)  Click here for additional data file
Genes (98): AEN, TERT, TLR5, IFNAR2, RELB, FYN, TNFAIP3, TNXB, PMAIP1, IL23A, CDKN2A, TRIM22, BMP4, IFITM1, IER3, HMOX1, OAS2, MSR1, IGFBP2, F10, CXCL1, GSTP1, ZC3H12A, ERBB2, PLAU, CXCR4, RHOB, SYNGAP1, USP18, TNFRSF25, FOSL1, IL1A, BBC3, UBQLN1, SOS2, TCF20, MUC5AC, OAS1, CREB3L2, CXCL3, ICAM1, IL26, SLC25A6, UBD, PRSS8, IL17C, COL27A1, JUNB, SIRPA, UBE4B, MYLK, FLNA, ANXA3, BTK, TNN, NFKBIA, CXCL2, NOX1, DUSP2, AKR1A1, IRF1, PTPRC, CXCL10, LAMB1, IRS1, PRKACG, HBEGF, COL24A1, IL20RB, NFKBIE, LIF, CSRNP1, CSNK2A2, CXCL8, CREB5, NT5E, DUSP9, FASTK, BIRC3, CLCF1, XAF1, SGK3, GAS6, TRAF3, AREG, TNF, RETN, CACNA1H, RIGI, BCL3, KLF10, IRS2, CDKN1B, CCL20, BIRC5, STAT1, RRAGC, NCAN

Column: pone.0169847.s002.xlsx-String_FoldChang_Immun_Cellular-Unnamed_3
Genes (73): CCL20, ARG2, KLF2, FOSL1, CXCR4, EPHA2, EGFR, GADD45B, TLR5, EFNA1, DUSP2, CLCF1, LYN, FOSL2, RETN, SMAD4, RELT, RELA, BIRC3, BTRC, TNF, CXCL3, CXCL1, LAMA4, DUSP9, NFKBIA, S100B, PGF, CXCL2, SMAD3, PLEKHO2, FOS, IDO1, RELN, DUSP10, FGF6, IL26, IL17C, MUC5AC, DUSP5, KLF4, CXCL10, TICAM1, DUSP1, TNXB, FOXO3, LTB, TNN, TERT, OSM, DDIT3, CREB5, RARA, TNFRSF12A, CACNA1H, CCN2, FOSB, ICAM1, SLC8A1, KLF6, MCL1, CXCL8, TNFAIP3, HBEGF, ACP5, MAP3K14, EIF2AK3, ITGAM, CASP3, DUSP8, PLAU, TNC, BCL2L11

Column: pone.0169847.s002.xlsx-String_FoldChang_Immun_Cellular-Unnamed_5
Genes (54): ATF3, NFKBIA, DUSP9, EGFR, NFKBIE, ICAM1, SERPINE1, BCL3, BIRC3, CXCL10, IL17C, MAP3K8, BTK, TICAM1, CD55, CXCL2, KLF6, LIF, DUSP1, TERT, ACP5, PPP2R2A, RARA, CXCL8, ETS1, TNXB, TGFB2, DUSP8, SLC8A1, TNFAIP3, CCN2, CXCL3, CCL20, RELB, CREB1, CACNA1H, BRAF, ST3GAL4, SMAD3, HBEGF, DDIT3, IL26, RETN, GADD45A, CXCL1, NFKB2, TNF, GADD45B, RUNX2, TNN, AREG, FOSB, IFNAR2, ARG2

Column: pone.0169847.s002.xlsx-String_FoldChang_Immun_Cellular-Unnamed_7
Genes (61): NOD2, GCG, FCER1A, LALBA, CACNA2D4, NR1I2, BIRC2, GZMB, SRC, PSEN2, PLCG1, NRP1, ERC1, MPO, SYP, CD79A, IGFBP2, TRPC4, GAPDH, HSPD1, MAPK8IP1, PRLR, CEBPB, ETS1, GPX1, RPS6, SCIN, CAMP, CXCL14, YWHAB, OPRK1, PTAFR, GHRL, PKN2, CXCL13, PRNP, TAOK2, AGTR1, CSH1, IL12RB2, CAV2, TPO, PRG2, PRDX1, ATP7A, OGDH, LY96, PDGFA, CXCR3, IGF1, PROCR, ITGB1, INHBA, RAC1, FLT3, CSNK2A1, HSPA8, PRM1, ITGA1, ANXA5, HMOX1

Column: pone.0169847.s002.xlsx-String_FoldChang_Immun_Cellular-Unnamed_9
Genes (16): PHLPP2, NR1I2, IL26, CARD6, IFNA7, PTGS2, IGFBP2, HSPD1, PTAFR, NLRC4, TNFRSF9, FLT3, BCL2L1, TNFSF18, CD40, LRP1

Column: pone.0169847.s002.xlsx-String_FoldChang_Immun_Cellular-Unnamed_11
Genes (23): IRF3, PDGFD, NANOS1, IFNE, MAP3K8, SYNGAP1, BLNK, PTPN6, ICAM1, SERPINE1, CASP3, CCL20, RASGRF1, PLCG1, CXCL2, NFKBIA, BIRC3, CXCL1, MKNK2, ARG2, EEF2, NOTCH1, CXCL8

Column: pone.0169847.s003.xlsx-All_8_trts_Gene_Expression_Data-Unnamed_4
Caption: Gene expression data for HT-29 cells for all challenges and co-challenges.All genes were significant with a p-value <0.05 and cut-off fold change in transcript abundance of 1.5-fold.(XLSX)  Click here for additional data file
Genes (350): CCDC89, MAGEE1, TUBB2A, TRIM36, FKBP1B, STARD9, IL17C, ZC4H2, GRAMD1B, CCN2, BRD4, TIFA, FGFR1OP2, ICAM1, ECEL1, ISLR2, RETN, PLK3, NAV1, TESPA1, CBX2, DHRS2, FILIP1L, NWD2, FSCN1, HUWE1, NR4A3, LAMA4, SMAD3, ATPAF2, ZNF699, DNAJB5, STX19, FOSL1, SESN2, TCP11L2, RASL10B, TERT, TAF5L, NFKBIL1, KCNK15, FAM178B, GLYATL1, BRD2, ZNF219, HKDC1, EPHA2, GFOD1, GEM, OSM, CASP3, TNC, TPM4, DUSP10, CSN1S1, RARA, SGSM2, ACSF2, KDM6B, RELA, KRTAP9-9, ZNF773, CREB5, MTHFR, LYN, MUCL1, SPRY2, RGS16, GM2A, MUC5B, H1-10, HOXA13, CA14, SYDE2, GATA2, SYT17, KIF26A, ZFAND3, DLX2, LRFN3, FOSL2, AQP3, TLR5, TSPOAP1, PMEPA1, CXCL2, GPSM3, KRT14, FOS, ARID3B, MIDN, VASN, ACP5, MAP3K14, DUSP8, H1-3, IP6K2, NR4A2, CLEC12B, H2AC6, TNFAIP3, TP53INP2, USP43, FAM151A, KRTAP5-5, CLSTN3, ZNF791, ZHX3, SMAD4, RGS2, PPP4R3A, SPRY4, SMTN, TRIM47, AEN, OR2T2, MED29, PACSIN3, MIA3, SLC8A1, CLEC4M, CXCL3, SYNGAP1, HES1, MXD1, CCDC28B, BIRC3, CALCR, HEXIM1, FLRT3, NFKBIA, LUC7L, BCL2L11, IDO1, EMX1, JDP2, ZCCHC18, CDKN2AIP, ARG2, DUSP2, VANGL1, FOXD1, EGR2, NUAK2, KAT6B, FBXO33, TRA2A, TAMALIN, SIRAL2, DDIT3, AFF4, CXCL1, RHOB, KBTBD8, TM2D2, PNMA1, ALS2, RALGDS, DUSP1, DCAF8, DDX6, CEP250, PPL, SECISBP2, PFKFB2, H2BC11, RND1, PDCD7, AKIRIN2, VNN2, LDLR, F10, ELL, RFPL4A, H1-4, PGF, ING1, TMEM35A, MUC5AC, ZNF821, NPEPL1, FOXI3, SLIT3, TNXB, BMX, NT5DC3, ZNF792, DGKK, FRG2C, NRARP, EIF2AK3, TONSL, SLC22A9, RASSF1, CLCF1, KLF2, CD83, GPR25, CYP1B1, FOSB, KLF4, PROX1, EGFR, FKBP2, NUDT13, BTG2, IL27RA, PHF13, FAM53C, ASB1, TSC22D2, ERBB2, TCF24, CNNM4, WDR47, YY2, MUC4, EFNA1, USP48, A1BG, ENHO, DMTN, LRRC46, RTP2, TLE3, ADGRB2, ULBP2, TUT7, PLEKHO2, SNIP1, ASTN1, SLC25A4, AKAP12, MCL1, PAFAH1B2, TICAM1, CCL20, BGN, HBEGF, USH2A, CHST6, MAFF, KRABD3, GADD45B, NINJ1, EPS8L2, ID2, STIP1, PIM2, EXT1, MECR, LTB, CACNA1H, SAMD4A, MMP14, MMP19, RAP1GAP2, KLF6, AMER3, HIC2, DUSP9, PLAU, SBNO2, ARL14, STAC3, GLRB, PER1, CXCL8, ZNF597, CXCL10, TNPO3, PVR, FOXC1, SERTAD1, AVPI1, NPC1, TIAM2, TAF1, POLR1E, MTX1, KRT25, PDE4DIP, STAT3, CDC37L1, LRRN2, ITGAM, MED1, CRYGN, PLEKHM1, TSKU, CPZ, BCL11A, SPATA2L, IER2, UBAP2L, CXCR4, MEPCE, TNFAIP2, FBXL17, ORC6, OR2D3, SLC25A25, TMC5, KCTD13, ERRFI1, NABP1, TNFRSF12A, TNF, PTPN21, INSL4, ADAM12, CSRNP1, KLK13, SNX25, CELF3, NPHS2, ADARB1, BTRC, PLA2G2C, FOXO3, FRAT1, IL26, MMP10, RELT, LRRC55, MAGIX, TNN, A1CF, VRTN, ADRA2C, DUSP5, SELENOI, FRMD5, RELN, HAS3, SPECC1, DCUN1D3, S100B, ATL3, SERPINB8, FGF6, SARDH, FBXL7, MSX2, KRT17, P2RY4, EGLN3, OR4C15, ANKRD37, SHARPIN

Column: pone.0169847.s003.xlsx-All_8_trts_Gene_Expression_Data-Unnamed_8
Genes (276): EGFR, ST3GAL4, ZNF219, SP6, ATF3, IFNAR2, RELB, STIP1, ISLR2, SIPA1L2, RND3, TMEM35A, SLITRK6, GABPB1, TXK, NFE2L3, SYNGAP1, SELENOP, CD55, MRGPRG, VANGL1, NPEPL1, BCAR1, RTP2, BRAF, BCL3, LRFN3, ARID5A, BRSK1, NAV1, FAM76A, NKD2, PPM1K, SPRY3, IL26, ADAMTS13, ERRFI1, KIF26A, ABCC6, FILIP1L, SPTLC3, DNAJB5, SPIN1, DMTN, HSD17B2, SAT1, ACP5, NCAN, IFNGR2, ZFYVE1, KRTAP5-5, STAC3, SPINK5, SVOPL, KIR3DL3, ARL8A, AP1B1, TAP1, CCDC28B, PTP4A3, TLE3, TMLHE, DKK1, GADD45B, CD300LG, SYDE2, TSLIG3B, SH3BP2, TICAM1, TNF, POLD1, ARRDC4, GDAP2, ESR2, ADAM12, SERPINE1, NXPH1, PHF5A, MAMSTR, TNN, ACKR1, RPL27A, SBNO2, MMP11, ICAM1, CXCL3, HTR1D, PTPN14, MAGEC1, RIC1, CYP24A1, HKDC1, CELF3, EN2, ILDR1, NFKBIL1, ZNF182, TRIB1, CLIC5, RGS2, ZNF33A, MEIS2, FAM178B, GM2A, STAMBPL1, ABL2, SRSF6, TMEM139, CXCL8, ETS1, MMP10, FAM107B, ADAMTS6, SRGAP2C, ARG2, CYP1A1, KLF6, KLK10, ALLC, MAGEE1, CD200, ZCCHC18, SHARPIN, TNFAIP3, ARID5B, VRTN, FASTK, RASL10B, ADGRB1, WDR33, SYBU, NFASC, BMS1, ARHGEF28, ACTRT2, CCN1, NFKB2, IPO7, ERBB2, NFKBIA, TGFB2, CCN2, BIRC3, PPP2R2A, GEM, SHPRH, FOXA1, LIF, AKAP12, DUSP9, RALGPS2, JDP2, NINJ1, IL4I1, SNRK, SMAD3, TMUB1, RTEL1, MXD1, ZDHHC22, NFIL3, TNFAIP2, CSGALNACT2, MSANTD4, C1QTNF8, OTX1, CXCL1, FOSB, SHC2, ADGRB2, PABIR1, RGS17, KRT37, TNXB, MDFI, CXCL10, RUNX2, USP25, DDX6, DUSP8, FOXC1, RAB30, PFDN6, SCAF8, ICOSLG, MAP3K8, A1BG, ARL4A, CAVIN2, RETN, ASB1, GADD45A, TPM3, SRGAP2, P2RX6, OR4X1, MAP3K9, GFOD1, RHOB, PPFIBP1, TAT, CREB1, MDM4, FRMD5, CD83, ELF1, PPP1R3B, DDIT3, SPDYC, SLC8A1, DOK2, IGFBP2, ZC3H12A, IFNLR1, SLC35G1, SDR42E1, NWD2, TSPOAP1, NUDT13, GGT6, MPDZ, TPPP, BTK, NABP1, CYP1B1, MED13L, CXCL2, TAMALIN, TRIM47, EGR2, PPP4R3A, FAM53C, TLE4, MOSPD1, TSC22D2, RNF19A, SYTL2, RARA, THAP10, ZNF217, CCL20, ZBTB7C, IL17C, SIX4, SUMO1, EBLN2, JAKMIP2, SLC25A25, WDR6, HBEGF, CLSTN3, UBQLN1, APOL3, RALGDS, WNT7B, TRPS1, NFKBIE, ZC3HAV1, DOCK5, BCL6, DUSP1, FZD9, USP48, FBXL17, HNRNPUL2, ZC4H2, CBX2, AREG, TERT, DAAM1, UBTF, ADSS2, CACNA1H, SNX16, ISL1, ALDH1A3

Column: pone.0169847.s003.xlsx-All_8_trts_Gene_Expression_Data-Unnamed_12
Genes (449): RNF25, LBH, ZP1, VGLL1, TRIM14, ERMN, PROCR, FCRL4, SLC24A1, LRRC38, SUSD3, TESK2, GRHL1, OR51B2, POLL, KRT26, CWH43, OPA3, MCTP2, FAF2, QPRT, COL28A1, ZNF493, CPAP, CCNF, UTP11, PLCG1, DEFB127, DBI, DENND1A, NEK2, AVPR1A, ZDHHC7, UGT2B15, OR51I2, MAN1C1, GMFB, GPR151, AUTS2, REXO2, ZMYM4, FMN2, GALNT12, RNF167, C1QTNF3, USP25, HLA-DRB1, EBF3, AGAP1, PRNP, RAB41, FTO, LRRFIP1, EIF2B1, DNAJC24, PCSK6, DBR1, MARVELD3, GABRP, SCAND1, AS3MT, LY96, WDR77, C1QL3, FHIP2B, PKDREJ, COMMD7, IL27RA, VTI1A, IPMK, GSTA5, MPO, AMOTL1, CXCL14, SLC4A8, TANGO6, TOM1L1, HACL1, LONRF3, CAV2, ANKRD34C, UGT2B7, CLTCL1, MTSS1, DNAJC11, FCGRT, OR4F29, PRDX1, TMEM63C, POGLUT2, ARHGEF2, CYLC1, MAP7D3, RNF152, ACTRT2, NECTIN3, AGMAT, HMOX1, ESR1, VDAC2, PLEKHA7, MRPL52, DNAJB1, ALKBH5, NOD2, HSD17B2, PKN2, IGFBP3, RHOT1, H4C9, CCDC160, OR52R1, PHLDB2, VPS41, NPAS3, TMX4, WDR82, HCN2, TIGD2, RSPO2, TSPY2, MAPK8IP1, SNRNP200, EEF1G, PLCL1, BOC, CNOT7, RAB29, PYCR2, SRPK3, ZSCAN9, CXCR3, NT5C2, GPX1, TSHB, OGN, NRP1, CNOT8, EPGN, SYNJ2, RAC1, SET, CNBP, IGFLR1, CYP2A13, TMPRSS15, HERPUD2, CAND2, KCNV2, CBR3, OCM2, UBTD2, IGF1, ALLC, PMM2, MYO1B, ZNF77, PPP1CB, OLFML2A, ETFRF1, FLT3, ACKR1, SH3KBP1, NANOS2, SELENOP, PRLR, SCFD1, SYT15, RPL30, EEIG2, SORBS2, MRPS15, DHRS11, SCIN, SEC23B, RPH3A, LALBA, NEDD9, B3GALT5, CTPS2, ZNF84, CXCL13, TRPC4, CLIC4, STK31, MSH6, NAAA, NBPF11, DCHS1, CRISPLD2, HNRNPUL1, AHR, ATP7A, HES5, MORF4L2, ULBP1, SYNGR3, ARHGAP27, CELF2, NLRP8, TMEM209, ASTE1, TUSC1, HTR1E, TMEM187, DLC1, AGBL5, HACD3, GALR3, PABPC5, PSEN2, SLC25A19, SYBU, SPINT3, GHRL, DSCAM, CPA6, PTTG1IP, ZFP64, SMAD5, DMRT3, SYNC, OFD1, NRXN1, ATG5, UNC45A, TOR3A, SRC, LARP1, ATP2A1, INHBA, BMF, MRPL21, ELMO2, BSDC1, UNKL, FAM120AOS, PCGF6, TOP2B, TTC28, SHISA3, RIOK2, TRIM32, LRRC8B, GSTM3, NKX6-1, GDPD4, LRP3, CSH1, FCER1A, NUP62CL, SLC16A9, AGTR1, IGFBP2, BRSK2, HS6ST3, KRTAP5-9, ROR1, ZNF644, POLA1, ZNF100, DHRS7C, SUSD2, GPR87, SLC39A10, ACOD1, ZMYM3, VPS13B, DGCR6L, PTAFR, OGDH, TDRD1, ZNF366, DNAL1, TCHH, BPGM, TAOK2, CERT1, CAMSAP1, UBXN1, MAPRE1, FANCB, YWHAB, YY1AP1, KREMEN2, KRT81, CNOT10, PDGFA, IL12RB2, GPM6A, CDCP1, MTDH, MPDZ, CFI, DZIP3, CEBPB, EFCAB5, ATP8A2, MMP16, DZIP1L, MRPL32, HERC1, MUCL3, ZNFX1, PRM1, GPSM1, RND3, MANBAL, LHX9, H3C10, GPR153, RPS6, JPT1, OR13C4, SHQ1, IDI2, TP53BP2, ZFAND3, ZNF649, LYZL4, OSBPL1A, CASS4, S1PR3, REC8, ANK2, TBX18, CD79A, PIKFYVE, CLEC4G, SIL1, TMEM43, GCG, MRPL22, HMGCS2, PNMA5, SYP, ABCA3, FKBP11, FOXA1, TFPT, BLTP3A, TRIM39, BIRC2, PPP4R3A, TBCD, ETS1, USE1, HES3, LRRC36, NEBL, HHAT, EPB41L1, HSPA8, PTPN21, CBLN2, LHCGR, PDE6D, CCNT2, OTUB2, GZMB, TPO, ARSG, SPINT1, ACSL6, GPRIN1, CHD1, ZNF146, ZNF28, OR13C8, FKBP3, ITGB1, TSNAX, CLSTN3, CAD, SCAMP1, MED17, CTAGE1, ITGA1, EPHB4, ZNF655, PRG2, BARD1, ZNF804B, FAHD2A, FITM1, ERC1, MRPS17, CCDC121, ANKRD37, PKDCC, G3BP1, CAMP, ARPC2, L2HGDH, ESPN, EXOSC3, GAPDH, GPKOW, TULP2, TMEM158, DAG1, ITGBL1, ZNF473, ZGLP1, ZNF816, CNPY3, PEX11B, PAQR9, HORMAD1, LEPROT, ZBTB33, CSNK2A1, PARP12, ANXA5, AQP9, CHRNB3, ORC6, CYP19A1, STIMATE, ABCA8, CACNA2D4, ZDHHC8, PIGT, CLPTM1L, CIRBP, PHF19, TMEM59, PRPS1, CRYGD, AIDA, DOCK2, ITFG1, RNFT2, MSH2, RREB1, OPRK1, VASN, HSPD1, EML6, TM7SF2, CNTNAP1, XAGE5, UQCC1, MPC1, HLA-A, STAU2, KRTAP6-1, NR1I2, LAPTM4B

Column: pone.0169847.s003.xlsx-All_8_trts_Gene_Expression_Data-Unnamed_16
Genes (215): PDLIM2, BCL2L1, UNC45A, AR, RHOV, DNLZ, RND1, SERBP1, CYP19A1, GPRIN1, DENND1A, DZIP3, PLAC8, IL33, USP19, NPFFR1, HSF1, DOCK2, AQP9, RIMS3, FTO, TM4SF20, TRIM38, GPR18, CBR3, NCF4, ARSG, TDRD6, ZFP36L2, INSM1, STAU2, FLT3, ACKR1, TNNI1, SLC13A3, SPATA18, NIP7, UTS2, BRIP1, PCDHB15, HSD17B7, NBEA, BRDT, SLC19A3, PLAGL2, SH2D1A, PLBD2, OR6C74, HYCC1, OSBPL1A, NPAS3, FSIP2, PRDM14, FAHD2A, BLTP3A, BRSK2, TBX18, NR1I2, PIGT, GPM6A, NLRC4, LIPT1, IFNA7, GPSM1, SYT15, FABP7, IGFBP2, ERMN, IGFLR1, ATXN7L3, LRTM1, ARHGEF2, TNFSF18, A1CF, PHLPP2, MYO1B, SPHKAP, TDRD1, BFSP1, SLC26A8, ULK2, ACOD1, ZDHHC24, TMTC1, CC2D1B, UVSSA, UPB1, TANGO6, CKB, UGT2B7, EBF3, CELF2, POLL, PIK3R6, SYNGR3, IL26, INA, CYP2A13, HES5, RAB5C, TRIM46, TMEM236, FBXO27, TMEM80, ABLIM2, NRXN1, SENP7, CFAP70, OR4K2, CLIP4, SLCO1C1, HBS1L, TTC28, PCGF6, MEGF10, MAL, OR10A2, HES3, OR51B2, ACTL9, TEX15, SCD5, CAVIN1, SCAMP1, FMO5, DENND3, NDN, ZNF146, GATA3, RHBDL3, MPZ, ST6GALNAC1, CAPN7, ARHGAP27, CD200R1, PTAFR, CAPN14, PRPF40B, ADAMTSL1, ESPN, CD40, CYB561D1, SEC23A, ZNF100, AS3MT, HSD11B2, CPA6, G3BP1, POU2F1, OR2K2, KLKB1, PRKD3, TMEM67, FCRL4, IDI2, SACK1H, OGN, RPL21, GYPA, SLC6A5, ZDHHC8, DLC1, HCN2, BACE1, TBC1D24, NMUR2, COLQ, SLC24A2, EBI3, DEFB127, MUC7, CARD6, CST8, RORC, DMRT3, BCL2L14, NLRC5, MPDZ, SLC4A11, RSL1D1, CBLN2, SERPINA11, CCDC102B, APOL6, TRIM63, AP1B1, CXCL13, IGFBP3, PRDX4, HTR1E, LRP1, POLR3C, CCDC121, MS4A5, ZNF804B, RASGEF1A, USP25, PABPC5, KRTAP4-1, TRNAU1AP, TNFRSF9, MTA1, ZNF410, CLEC1A, PTGS2, CST11, ADAMTSL4, ASGR1, OR4K5, DZIP1L, EIF3M, AOAH, HSPD1, PRPS1, ZNF366

Column: pone.0169847.s003.xlsx-All_8_trts_Gene_Expression_Data-Unnamed_20
Genes (128): CTAG2, HACL1, AHNAK2, IFFO2, CLMN, PRSS22, ABCC6, GLS, ADGRB2, BLNK, HGFAC, PFDN6, CXCL2, SERPINB12, HERC4, DMTN, MPP1, ASTE1, EEF2, ZNF436, TRIM32, TCP11, PPFIBP1, SULT1E1, FAM149B1, IL32, CAPZB, NAV1, CASP3, TOX3, SLC60A2, PDGFD, PDLIM7, RASGRF1, UBQLN1, F2, CEMIP2, NWD2, GDF9, SDR16C5, ABCA7, SLC12A4, PARP8, NFKBIA, NANOS1, SSC5D, KLHL40, SLFNL1, NRK, PDLIM2, ICAM1, HKDC1, CNNM4, FZD7, CXCL3, TRIM47, FCRL5, OSGIN1, CELF3, IFNGR2, CLIP4, DAAM1, KRT17, BMF, TJAP1, CAPRIN2, PTPN6, NR0B1, TUBB8, SERPINE1, ETV3, IRF3, TAF9, CLSTN2, MAP3K8, HUNK, H2AC6, IFNE, DRC10, TFAP2C, TRIM31, NOTCH1, SEMA7A, CXCL1, LDLRAP1, SHISA6, SYNGAP1, CCL20, VAMP1, CXCL8, ZFAND3, H2AC19, DAPP1, PRSS1, SYDE2, GPSM1, EVA1B, TREML4, C1QTNF8, PPFIA3, CPEB4, FKBP10, CYP1A1, MKNK2, TSHR, ARG2, G0S2, PTPN21, CWH43, KRT14, BIRC3, CYP1B1, RREB1, PPP4R3A, OR56A4, STAB1, IGF2BP1, TMSB15A, PLCG1, UPP1, PAX4, PCDHB6, PLCXD3, GCNT4, KDM5B, COPG2, PTH2, RPGR

Column: pone.0169847.s003.xlsx-All_8_trts_Gene_Expression_Data-Unnamed_24
Genes (48): TPTE2, IL34, ARMCX2, SPATA31D4, PIP5K1B, ACTG2, PCK1, NEUROD4, MDM4, AKAP12, HYAL4, P2RX2, MSI1, PAH, PROKR1, OR4C15, CRISP1, KRT75, GCNT4, STK38L, FNDC3B, SERINC4, PTAFR, POTEM, NBEAL1, DPYSL4, HS3ST4, KIDINS220, GPRC5B, PTAR1, OR13C5, MAP1A, DBH, DPPA5, TAS2R45, DGKK, CCDC60, ZBED1, GDAP2, LGSN, PCDHB15, DPY19L2, ZNF225, ZNF248, SARDH, DAB2IP, CA14, SORCS2

Column: pone.0169847.s003.xlsx-All_8_trts_Gene_Expression_Data-Unnamed_28
Genes (15): KRT3, SLC27A3, G0S2, CASQ2, SLC24A2, SLCO2B1, TRPC4, WNT9A, SNRNP48, KIT, TRIM36, IRF1, CXorf65, KIF2B, NBEA
